Gene lists read by software from the paper's tables and supplementary files (Rummagene). Names were converted to human gene symbols, whatever the organism studied; row order is not kept.

Genes (6): ALB, HNF1B, KRT19, SERPINA1, TAT, TDO2
Column: v1.xml-Table_1-Liver_celltype

Paper: PMC3556810
